Paper: PMC12905887
Gene lists read by software from the paper's tables and supplementary files (Rummagene). Names were converted to human gene symbols, whatever the organism studied; row order is not kept.

Column: 13620_2026_Article_330.nxml-Table_2-TBHHR_categories
Genes (10): CBLIF, C12orf57, C4A, C9, C5, BCR, C6, C3, C7, C2
